Gene lists read by software from the paper's tables and supplementary files (Rummagene). Names were converted to human gene symbols, whatever the organism studied; row order is not kept.

Genes (15): RPL21, OTC, MRPS18B, SHMT2, ARL6IP1, NUMBL, RPL24, RPL13, SDHAF2, PRPF38A, RBM39, ARHGAP24, SNX14, CNBP, HINT2
Column: mmc4.xlsx-C_IPA_WTnetwork-Molecules
Caption: Supplementary Table 4

Paper: PMC10750102
